Paper: PMC6678145
Gene lists read by software from the paper's tables and supplementary files (Rummagene). Names were converted to human gene symbols, whatever the organism studied; row order is not kept.

Column: cells-08-00729.nxml--Surface_Marker
Caption: 10 were downregulated. The fold regulations of the 84 investigated genes are reported in **Table 3**  Stem cell-related genes probed by real-time PCR arraysABCG2ACANACTC1ADARALDH1A1ALDH2ALPIAPCASCL2AXIN1BGLAPBMP1BMP2BMP3BTRCCCNA2CCND1CCND2CCNE1CD3DCD4CD44CD8ACD8BCDC42CDH1CDH2CDK1COL1A1COL2A1COL9A1CTNNA1CXCL12DHHDLL1DLL3DTX1DTX2DVL1EP300FGF1FGF2FGF3FGF4FGFR1FOXA2FRAT1FZD1GDF2GDF3GJA1GJB1GJB2HDAC2HSPA9IGF1ISL1JAG1KAT2AKAT7KAT8KRT15MMEMSX1MYCMYOD1NCAM1NEUROG2NOTCH1NOTCH2NUMBPARD6APDX1PPARDPPARGRB1S100BSIGMAR1SOX1SOX2TTERTTUBB3WNT1
Genes (6): NT5E, CD34, CD44, THY1, PTPRC, CD14
